Source: Rummagene, which extracts columns of genes from supplementary tables. Genes are given as human symbols even where the study used another organism, and not in the table's order.

Genes (11): AGBL1, AXIN1, CABLES1, CHST8, CSGALNACT1, CSMD1, FANCE, PRKCB, SHROOM3, UBTD1, ZDHHC21
Column: v1.xml-Table_3-Gene_Locus

Paper: PMC13606046
